Gene lists read by software from the paper's tables and supplementary files (Rummagene). Names were converted to human gene symbols, whatever the organism studied; row order is not kept.

Genes (468): ABHD2, ABHD4, ABL1, ACP1, ACTB, ACTG1, ADAMTSL1, ADCY10, AFAP1L1, AFP, AKT1, AKT2, AKT3, ANGPTL2, ANGPTL4, ANKRD13C, ANXA2, ANXA5, APOBEC3G, AR, ARHGDIA, ARHGDIB, ARHGEF7, ATF2, ATF4, BAD, BAG1, BAG4, BAK1, BAX, BCAR1, BCL2, BCL2L1, BCL2L11, BCL2L15, BCL2L2, BDNF, BID, BIN1, BIRC3, BIRC5, BMF, BMP6, BNIP3, BNIP3L, BRAF, BRCA1, BRCA2, BRMS1, BSG, BST2, BUB1, BUB3, C5AR1, CALR, CASP10, CASP2, CASP3, CASP6, CASP8, CASP9, CAV1, CBL, CCAR2, CCDC178, CCDC80, CCN1, CCN2, CCN6, CCND1, CCR7, CD151, CD24, CD36, CD44, CD63, CDC25C, CDC42, CDCP1, CDH1, CDH2, CDH3, CDK1, CDK11A, CDK11B, CDK2, CDKN1A, CDKN1B, CDKN2A, CDKN3, CDX2, CEACAM1, CEACAM3, CEACAM4, CEACAM5, CEACAM6, CEACAM8, CEBPB, CEMIP, CENPF, CFLAR, CHEK2, CLDN1, CLDN18, CLU, COL13A1, COL4A2, CPEB2, CPT1A, CRABP2, CRIPTO, CRYAB, CRYBA1, CSK, CSNK2A1, CSPG4, CTBP1, CTNNA1, CTNNB1, CTNND1, CTTN, CXCL12, CXCL14, CXCL8, CXCR4, CYCS, DAP3, DAPK1, DAPK2, DLG1, DNMT1, DOCK1, DOK2, DYNLL2, E2F1, EDA2R, EDAR, EDIL3, EEF1A1, EEF2K, EFHD2, EGF, EGFR, EHMT2, EIF2AK3, ELANE, ELK1, ENDOG, EPHA2, EPHB6, ERBB2, ETV4, EZH2, EZR, F10, F3, FADD, FAS, FASLG, FASN, FBLIM1, FER, FGF2, FN1, FOXA1, FOXC2, FOXO3, FYN, GDF2, GKN1, GLI2, GLO1, GLUD1, GNE, GRHL2, GSK3B, HAVCR2, HGF, HIF1A, HK2, HMCN1, HMGA1, HMOX1, HOXA10, HRAS, HRC, HSP90B1, HSPA1A, HSPB1, HTRA1, HTRA2, HTRA3, ID2, IFI27, IGF1, IGF1R, IKBKG, IKZF3, IL17A, IL1RAP, IL6, ILK, INHBB, INSR, IQGAP1, IRF6, IRX1, ITGA2, ITGA3, ITGA4, ITGA5, ITGA6, ITGA8, ITGAV, ITGB1, ITGB3, ITGB4, ITGB5, ITPRIP, JUP, KDM3A, KDR, KIF18A, KL, KLF12, KRAS, KRT14, LAMA3, LAMB3, LAMC2, LATS1, LATS2, LCK, LDHA, LGALS1, LGALS3, LGALS8, LMO3, LPAR1, LRP1, LTB4R2, LTF, MAD2L1, MAOA, MAP2K1, MAP2K2, MAP3K1, MAP3K7, MAPK1, MAPK11, MAPK3, MAPK8, MAVS, MCL1, MDM2, MEGF11, MERTK, MET, MGAT5, MMP11, MMP13, MMP2, MMP3, MMP9, MNX1, MSLN, MTA1, MTDH, MTOR, MUC1, MUC4, MYBBP1A, MYC, MYH9, MYO5A, NAT1, NDRG1, NFE2L2, NGF, NKX2-1, NOS2, NOTCH1, NOTCH3, NOX4, NQO1, NRAS, NTF3, NTRK1, NTRK2, NTRK3, OCLN, OGT, OLFM3, ONECUT1, PAK1, PAK2, PAK3, PAK4, PARP1, PBK, PCNA, PDCD4, PDCD6IP, PDGFB, PDGFRB, PDK4, PDPK1, PHLDA2, PIK3C2B, PIK3CA, PIK3CB, PIK3CG, PIK3R1, PIK3R2, PIK3R3, PIN1, PIP5K1C, PITPNC1, PLAT, PLAU, PLAUR, PLG, PLK1, PPARG, PPP1R13B, PPP2CA, PPP2R1A, PPP2R2A, PPP2R2D, PPP2R5A, PRDM1, PRDX4, PRKACA, PRKCA, PRKCI, PRKCQ, PRKD1, PRP4K, PTEN, PTGS2, PTHLH, PTK2, PTK2B, PTK6, PTPN1, PTPN11, PTRH2, PXN, PYCARD, QSOX1, RAC1, RAC3, RACK1, RAD9A, RAF1, RANBP9, RB1, RBFOX2, RBL2, RELA, RHOA, RHOB, RHOC, RHOG, RHOQ, RIPK1, ROCK1, ROR1, RPS6KA3, RPS6KB1, S100A11, S100A4, S100A7, SATB1, SBSN, SCRIB, SDCBP, SEMA7A, SERPINA1, SERPINB1, SERPINB5, SERPINE1, SESN1, SESN2, SESN3, SETD2, SFN, SFRP1, SH3GLB1, SHC1, SIK1, SIK2, SIRPA, SIRT1, SIRT3, SIRT6, SKI, SKP2, SLC2A1, SLC2A2, SLC39A6, SLCO1B3, SLPI, SMAD4, SMAD7, SMARCE1, SNAI1, SNAI2, SNCG, SOD2, SP1, SPHK1, SPIB, SPINK1, SPP1, SPTA1, SRC, SRPX2, SRSF3, STAT3, STK11, STK38, TAGLN, TFDP1, TGFB1, THBS1, THY1, TIAM1, TIMP1, TJP1, TLE1, TLE5, TLN1, TLR3, TNC, TNFRSF10B, TNFRSF12A, TNFRSF1A, TNFSF10, TP53, TP63, TP73, TPM1, TPP2, TRAF2, TRIM31, TSC2, TSG101, TUBB3, TWIST1, UBE2C, UCHL1, USP11, USP9X, VEGFA, VPS37A, VTN, XAF1, XIAP, XRCC5, YAP1, YWHAZ, ZBTB7A, ZEB1, ZEB2, ZG16B, ZNF304, ZNF32
Column: DataSheet1.docx-2-Gene_Symbol
Caption: Click here for additional data file

Paper: PMC10265740
